Gene lists read by software from the paper's tables and supplementary files (Rummagene). Names were converted to human gene symbols, whatever the organism studied; row order is not kept.

Genes (87): ABTB2, AFAP1, AGBL1, AHRR, AJAP1, ALX4, ANKS1B, ATP2C2, BACH2, BTN2A1, BTNL2, CA10, CACNA1D, CACNA1E, CDKAL1, CELF4, CEP43, CHL1, CHST4, CHST8, CLCN7, DBX1, DCHS2, DLG2, DUSP22, ERGIC1, EXOC6B, FAM178B, FAT1, FAT3, FBXO5, FGF12, GALNT9, GMDS, GPR35, GRAMD2B, GRID1, GSG1L, IGHMBP2, IL20RA, IL4I1, ISM1, KCNK3, KLHL29, LONP1, MAP2, MTCL1, MUC5B, MYO1F, MYT1L, NAV2, NEU1, NXN, OCA2, PAPPA, PAX3, PAX6, PCDHGA1, PCDHGA2, PCDHGA3, PCDHGA4, PCDHGB1, PDE10A, PRRX2, PTN, PTPRG, RNF130, ROBO1, ROBO3, RXRA, SATB2, SIM2, SLC35D3, SLIT2, SPTBN4, ST18, STON1-GTF2A1L, TMEM108, TOLLIP, TRIP12, USP45, VWA5B1, WNT7B, ZBTB38, ZBTB45, ZDHHC11, ZIC4
Column: 40246_2025_Article_905.nxml-Table_2-GeneName

Paper: PMC12874901
